Gene lists read by software from the paper's tables and supplementary files (Rummagene). Names were converted to human gene symbols, whatever the organism studied; row order is not kept.

Genes (11): AAK1 ALG13 AR ARID3A HMGB3 HRC HTT MAFA POU4F2 RPS6KA6 VEZF1
Column: ijms-23-05850.nxml--Unnamed_0
Caption: The resulting transcripts were filtered by region of occurrence and distance between two tracts (**Table 2**)  Top results of megaBLAST search for RNAs with multiple TNR tracts in human transcriptome. Records marked in red were chosen for detailed analysis of RNA secondary structure to follow trinucleotide repeat tracts interactions. Records marked with an asterix contain discontinuous tracts of repeatsNon-CNG typeALG13HRCARID3ACNG typeMAFAATXN8OSRPS6KA6ARVEZF1HTTAAK1POU4F2HMGB3** SKIDA1** ZSWIM6** KCNMA1** CHIC1

Paper: PMC9144543
